Paper: PMC12684409
Gene lists read by software from the paper's tables and supplementary files (Rummagene). Names were converted to human gene symbols, whatever the organism studied; row order is not kept.

Column: peerj-13-20436-s001.pdf-0-Unnamed_0
Genes (7): EZH2 ABL1 JAK3 STAT3 CDC25C PHF6 SBDS

Column: peerj-13-20436-s001.pdf-0-Unnamed_1
Genes (7): PIGA CEBPA TET1 FLT3 SETBP1 ARID2 KDM6A

Column: peerj-13-20436-s001.pdf-0-Unnamed_2
Genes (7): STAG2 NRAS ZRSR2 JAK2 CBL SAMD9L ETV6
